Paper: PMC10078796
Source: Rummagene, which extracts columns of genes from supplementary tables. Genes are given as human symbols even where the study used another organism, and not in the table's order.

Column: evad045.nxml--TF_Binding_Site
Caption: on the upstream regulatory sequences of at least 40 out of 201 DE genes (**table 1**)  Predicted Motifs and Upstream Regulators Potentially Binding to ThemFOXP1FOXJ1RREB1FOXFOXD3SP1IRF9MEF2AP4HEB/tcf12
Genes (7): RREB1, FOXJ1, SP1, IRF9, FOXD3, FOXP1, REPIN1
